Paper: PMC11866782
Gene lists read by software from the paper's tables and supplementary files (Rummagene). Names were converted to human gene symbols, whatever the organism studied; row order is not kept.

Column: 12868_2025_Article_932.nxml-Table_8-Brain_region
Genes (6): AR, OXTR, HTR1A, AVPR1A, CFP, CRHR1

Column: 12868_2025_932_MOESM1_ESM.docx-0-Gene_symbol
Genes (6): HTR1A, AVPR1A, AR, CRHR1, OXTR, GAPDH
